Source: Rummagene, which extracts columns of genes from supplementary tables. Genes are given as human symbols even where the study used another organism, and not in the table's order.

Genes (10): RAC1, GALE, C14orf132, ZDHHC4, FCHSD2, TSPO, DUSP28, KDM5B, ABTB1, SDHAF2
Column: 13148_2023_Article_1431.nxml--CpG_ID
Caption: The same set of CpGs related to only-SFA (Table 2 and Fig. **3**)  Pearson correlations (r) between DNA methylation and mRNA expression at p value < 0.05cg14648237TSPOcg11821200RAC1SDHAF2C14orf132FCHSD2KDM5BGALEDUSP28ZDHHC4ABTB1

Genes (54): NPFFR2, GLP2R, ADCYAP1R1, PDE7A, GRIA1, TSPO, CNR2, TBXA2R, PDE1A, MGLL, HTR1E, DAGLA, MC5R, ADORA1, CNR1, GRIK2, KCNJ6, GRK4, CHRNA3, TRPV1, GNGT2, GRIK4, DRD2, GPR156, OPRD1, GABRB1, HRH1, GABRP, PRKCA, PTGER2, CACNA1C, DAGLB, GNG12, PTGER4, BDKRB2, HTR6, LEPR, PTH2R, GRID2, PDE4B, ADCY2, CACNA1B, TACR1, ADCY6, C3AR1, GNAI3, GPR35, EDNRA, GRM4, P2RY6, ADRB1, ADCY9, KCNJ5, GABRD
Column: 13148_2023_1431_MOESM5_ESM.xlsx-Sheet1-Unnamed_6
Caption: for their correlation of DNA methylation with the mRNA expression. Out of 64 CpGs (**5**)  Additional file 5: Table S2. Correlation between the top-ranking CpGs and the mRNA expression of their nearby gene(s). The mRNA expression of neighboring genes within the cis distance 500 kb upstream and 100 kb downstream of the gene

Paper: PMC9921201
